Source: Rummagene, which extracts columns of genes from supplementary tables. Genes are given as human symbols even where the study used another organism, and not in the table's order.

Genes (6): ADH1A, ADH1B, ADH1C, ADH4, ADH5, ADH6
Column: AD-16-3-1639-s.pdf-1-ID

Paper: PMC12096928
